Paper: PMC4218690
Gene lists read by software from the paper's tables and supplementary files (Rummagene). Names were converted to human gene symbols, whatever the organism studied; row order is not kept.

Column: cin-suppl.5-2014-001.nxml--TARGET_NODE
Caption: of distinct regulations present for each node in the set of 30,347 candidate networks (**Table 1**)  Frequency of each regulation type in 30,347 candidate networks that fit the SW480 dataCDK1MYCBAXJAGGEDNICDHES-Phes1gRASAKTP27P53MDM2PROLIFAPOP
Genes (8): BAX, MYC, AKT1, COA8, IFI27, MDM2, CDK1, TP53
